Paper: PMC8505356
Source: Rummagene, which extracts columns of genes from supplementary tables. Genes are given as human symbols even where the study used another organism, and not in the table's order.

Column: mmc2.xlsx-Sheet1-Table_S1_Top_100_inducers_of_hyperproliferation
Caption: screen in EGF absence and presence, respectively. The top 100 hits are shown in **Table S1**  Table S1. Top 100 inducers of hyperproliferation
Genes (98): CBL, RARB, RASA1, KITLG, HSFY2, NF1, PNPLA8, CDY2A, LATS1, DCUN1D3, BCR, TSPY2, ARMCX4, ANKMY2, TRAF3, RHD, RB1, DAZ2, TRAF2, ZFY, FUBP3, TLCD4, PIK3R1, APPBP2, MTMR10, LZTR1, KRTAP5-3, UBE2F, KDM5D, ADGRB3, CYP2C9, ZNF12, RIPK4, BMX, CT83, USP48, STK26, SLC15A2, CDY1, ZNF99, PINK1, FAT1, LAMA2, HSFY1, CERKL, CTNND1, AMBRA1, CD68, PLA2G7, RASA2, PTPN12, GSTT1, PTEN, SRD5A2, IKBKB, PRMT8, ZNF217, TBX5, RNF7, KRTAP9-6, HIVEP1, TP53BP1, MOSPD1, FOXI2, RXRA, CDKN2A, USP28, NLGN4Y, CLIC5, BACH1, ATM, CBLB, NF2, TP53, CDKN1A, ERRFI1, ANP32D, CUL5, CLCA2, CDKN2B, SRGAP1, SRRD, PTN, TSPY1, LARP4B, OR5H15, CDY1B, SHISAL1, FLRT2, CAPRIN1, GPR146, RIPPLY2, CHUK, HLA-DRB1, PICALM, FBXO11, CDY2B, DUSP4
